Paper: PMC4149927
Gene lists read by software from the paper's tables and supplementary files (Rummagene). Names were converted to human gene symbols, whatever the organism studied; row order is not kept.

Column: v1.xml--Specificity
Genes (5): CD44 CCR3 SELL CD4 CD8A
